Paper: PMC5905700 (part 2 of 4)
Gene lists read by software from the paper's tables and supplementary files (Rummagene). Names were converted to human gene symbols, whatever the organism studied; row order is not kept.

Column: 41586_2017_BFnature22973_MOESM2_ESM.xlsx-WNT_GISTIC_DEL-17q25_3
Caption: Supplementary TablesThis file contains a detailed summary of germline and somatic genomic alterations detected in the MB series. (XLSX 749 kb)
Genes (1118): AANAT, AARSD1, AATF, ABCA10, ABCA5, ABCA6, ABCA8, ABCA9, ABCC3, ABHD15, ABI3, ABR, ACACA, ACADVL, ACAP1, ACBD4, ACE, ACLY, ACOX1, ACSF2, ACTG1, ADAM11, ADAP2, ADORA2B, ADPRM, AFMID, AIPL1, AKAP1, AKAP10, ALDH3A1, ALDH3A2, ALDOC, ALKBH5, ALOX12, ALOX12B, ALOX15, ALOX15B, ALOXE3, ALYREF, AMZ2, ANAPC11, ANKFN1, ANKFY1, ANKRD13B, ANKRD40, ANKRD40CL, AOC2, AOC3, AP2B1, APOH, APPBP2, ARHGAP23, ARHGAP27, ARHGAP44, ARHGDIA, ARHGEF15, ARL16, ARL17A, ARL17B, ARL4D, ARL5C, ARMC7, ARRB2, ARSG, ASB16, ASGR1, ASGR2, ASIC2, ASPA, ASPSCR1, ATAD5, ATP1B2, ATP2A3, ATP5MC1, ATP5PD, ATP6V0A1, ATPAF2, ATXN7L3, AURKB, AXIN2, B4GALNT2, B9D1, BACC1, BAHCC1, BAIAP2, BCAS3, BCL6B, BECN1, BHLHA9, BIRC5, BLMH, BLTP2, BORCS6, BPTF, BRCA1, BRIP1, BTBD17, C17orf100, C17orf107, C17orf58, C17orf67, C17orf75, C17orf78, C1QBP, C1QL1, C1QTNF1, CA10, CA4, CACNA1G, CACNB1, CACNG1, CACNG4, CACNG5, CALCOCO2, CAMKK1, CAMTA2, CANT1, CARD14, CASC3, CASKIN2, CAVIN1, CBX1, CBX2, CBX4, CBX8, CCDC137, CCDC144A, CCDC182, CCDC200, CCDC40, CCDC42, CCDC43, CCDC47, CCDC57, CCL1, CCL11, CCL13, CCL14, CCL15, CCL16, CCL18, CCL2, CCL23, CCL3, CCL3L1, CCL3L3, CCL4, CCL4L1, CCL5, CCL7, CCL8, CCR10, CCR7, CCT6B, CD300A, CD300C, CD300E, CD300LB, CD300LD, CD300LF, CD300LG, CD68, CD7, CD79B, CDC27, CDC42EP4, CDC6, CDK12, CDK3, CDK5R1, CDK5RAP3, CDR2L, CDRT15, CDRT15L2, CDRT4, CENPV, CEP112, CEP95, CFAP52, CFAP97D1, CHAD, CHCT1, CHD3, CHMP6, CHRNB1, CHRNE, CISD3, CLDN7, CLEC10A, CLTC, CLUH, CNP, CNTD1, CNTNAP1, CNTROB, COA3, COASY, COG1, COIL, COL1A1, COPRS, COPS3, COPZ2, CORO6, COX10, COX11, CPD, CPSF4L, CRHR1, CRK, CRLF3, CRYBA1, CSF3, CSH1, CSH2, CSHL1, CSNK1D, CTC1, CTDNEP1, CTNS, CUEDC1, CWC25, CXCL16, CYB561, CYB5D1, CYB5D2, CYBC1, CYGB, CYTH1, DBF4B, DCAF7, DCAKD, DCXR, DDX42, DDX5, DDX52, DERL2, DGKE, DHRS11, DHRS13, DHRS7B, DHRS7C, DHX33, DHX40, DHX58, DHX8, DLG4, DLX3, DLX4, DNAAF19, DNAH17, DNAH2, DNAH9, DNAI2, DNAJC7, DOC2B, DPH1, DRC3, DRG2, DUS1L, DUSP14, DUSP3, DVL2, DYNLL2, EFCAB13, EFCAB3, EFCAB5, EFNB3, EFTUD2, EIF1, EIF4A1, EIF4A3, EIF5A, ELAC2, ELP5, EMC6, EME1, ENDOV, ENGASE, ENO3, ENPP7, EPN2, EPN3, EPOP, EPX, ERAL1, ERBB2, ERLN, ERN1, ETV4, EVI2A, EVI2B, EVPL, EVPLL, EXOC7, EZH1, FAAP100, FADS6, FAM117A, FAM171A2, FAM20A, FAM222B, FASN, FBF1, FBXL20, FBXO39, FBXO47, FBXW10, FBXW10B, FDXR, FGF11, FKBP10, FLCN, FLII, FLOT2, FMNL1, FN3K, FN3KRP, FNDC8, FOXJ1, FOXK2, FOXN1, FOXO3B, FSCN2, FTSJ3, FXR2, FZD2, G6PC1, G6PC3, GAA, GABARAP, GALK1, GALR2, GAS2L2, GAS7, GAST, GCGR, GDPD1, GEMIN4, GFAP, GGA3, GGNBP2, GGT6, GH1, GH2, GHDC, GID4, GIP, GIT1, GJC1, GJD3, GLOD4, GLP2R, GLTPD2, GNA13, GNGT2, GOSR1, GOSR2, GP1BA, GPATCH8, GPR142, GPR179, GPRC5C, GPS1, GPS2, GRAP, GRAPL, GRB2, GRB7, GRIN2C, GRN, GSDMA, GSDMB, GUCY2D, H3-3B, HAP1, HASPIN, HCRT, HDAC5, HEATR6, HEATR9, HELZ, HES7, HEXD, HEXIM1, HEXIM2, HGS, HIC1, HID1, HIGD1B, HLF, HNF1B, HOXB1, HOXB13, HOXB2, HOXB3, HOXB4, HOXB5, HOXB6, HOXB7, HOXB8, HOXB9, HROB, HS3ST3A1, HS3ST3B1, HSD17B1, HSF5, HSPB9, ICAM2, IFI35, IFT20, IGF2BP1, IGFBP4, IKZF3, IL40, INCA1, INPP5K, INTS2, ITGA2B, ITGA3, ITGAE, ITGB3, ITGB4, JMJD6, JPT1, JUP, KANSL1, KAT2A, KAT7, KCNAB3, KCNH4, KCNH6, KCNJ12, KCNJ16, KCNJ18, KCNJ2, KCTD11, KCTD2, KDM6B, KIAA0753, KIF18B, KIF19, KIF1C, KIF2B, KLHL10, KLHL11, KPNA2, KPNB1, KRABD2, KRT10, KRT12, KRT13, KRT14, KRT15, KRT16, KRT17, KRT19, KRT20, KRT222, KRT23, KRT24, KRT25, KRT26, KRT27, KRT28, KRT31, KRT32, KRT33A, KRT33B, KRT34, KRT35, KRT36, KRT37, KRT38, KRT39, KRT40, KRT9, KRTAP1-1, KRTAP1-3, KRTAP1-4, KRTAP1-5, KRTAP16-1, KRTAP17-1, KRTAP2-1, KRTAP2-2, KRTAP2-3, KRTAP2-4, KRTAP29-1, KRTAP3-1, KRTAP3-2, KRTAP3-3, KRTAP4-1, KRTAP4-11, KRTAP4-12, KRTAP4-2, KRTAP4-3, KRTAP4-4, KRTAP4-5, KRTAP4-6, KRTAP4-7, KRTAP4-8, KRTAP4-9, KRTAP9-1, KRTAP9-2, KRTAP9-3, KRTAP9-4, KRTAP9-6, KRTAP9-7, KRTAP9-8, KRTAP9-9, KSR1, LASP1, LASP1NB, LGALS3BP, LGALS9, LGALS9B, LGALS9C, LHX1, LIAT1, LIG3, LIMD2, LLGL1, LLGL2, LMTK1, LOC728392, LPO, LRRC37A, LRRC37A2, LRRC37A3, LRRC37B, LRRC3C, LRRC45, LRRC46, LRRC59, LRRC75A, LSM12, LUC7L3, LYRM9, LYZL6, MAFG, MAP2K3, MAP2K4, MAP2K6, MAP3K14, MAP3K3, MAPK7, MAPT, MBTD1, MCRIP1, MED1, MED11, MED13, MED24, MED31, MED9, MEIOC, MEOX1, METRNL, METTL16, METTL23, METTL2A, MFAP4, MFSD11, MFSD6L, MGAT5B, MIEF2, MIEN1, MIF4GD, MILR1, MINK1, MIS12, MKS1, MLLT6, MLX, MMD, MMP28, MNT, MPDU1, MPO, MPP2, MPP3, MPRIP, MRC2, MRM1, MRM3, MRPL10, MRPL12, MRPL27, MRPL38, MRPL45, MRPL58, MRPS23, MRPS7, MSI2, MSL1, MTMR4, MTNAP1, MXRA7, MYADML2, MYBBP1A, MYCBPAP, MYH1, MYH10, MYH13, MYH2, MYH3, MYH4, MYH8, MYL4, MYO15A, MYO15B, MYO18A, MYO19, MYO1C, MYO1D, MYOCD, NAA38, NACA2, NAGLU, NAGS, NARF, NAT9, NATD1, NBR1, NCBP3, NCOR1, NDEL1, NDUFAF8, NEK8, NEURL4, NEUROD2, NF1, NFE2L1, NGFR, NHERF1, NKIRAS2, NLE1, NLGN2, NLK, NLRP1, NME1, NME1-NME2, NME2, NMT1, NOG, NOL11, NOS2, NOTUM, NPB, NPEPPS, NPLOC4, NPTX1, NR1D1, NSF, NSRP1, NT5C, NT5C3B, NT5M, NTN1, NUFIP2, NUP85, NUP88, NXN, NXPH3, ODAD4, ODF4, OGFOD3, OMG, OR1A1, OR1A2, OR1D2, OR1D4, OR1D5, OR1E1, OR1E2, OR1G1, OR3A1, OR3A2, OR3A3, OR4D1, OR4D2, ORMDL3, OSBPL7, OTOP2, OTOP3, OVCA2, OXLD1, P2RX1, P2RX5, P3H4, P4HB, PAFAH1B1, PCGF2, PCTP, PCYT2, PDE6G, PDK2, PECAM1, PELP1, PEMT, PER1, PEX12, PFAS, PFN1, PGAP3, PGBDF, PGS1, PHB1, PHF12, PHF23, PHOSPHO1, PIGL, PIGS, PIGW, PIK3R5, PIK3R6, PIMREG, PIP4K2B, PIPOX, PIRT, PITPNA, PITPNC1, PITPNM3, PLCD3, PLD2, PLD6, PLEKHH3, PLEKHM1, PLSCR3, PLXDC1, PMP22, PNMT, PNPO, POLDIP2, POLG2, POLR2A, PPM1D, PPM1E, PPP1R1B, PPP1R27, PPP1R9B, PPY, PRAC1, PRAC2, PRCD, PRKAR1A, PRKCA, PROCA1, PRPF8, PRPSAP1, PRPSAP2, PRR11, PRR15L, PRR29, PSMB3, PSMB6, PSMC3IP, PSMC5, PSMD11, PSMD12, PSMD3, PSME3, PTGES3L, PTGES3L-AARSD1, PTRH2, PVALEF, PYCR1, PYY, QRICH2, QTGAL, RAB11FIP4, RAB34, RAB37, RAB40B, RAB5C, RABEP1, RAC3, RAD51C, RAD51D, RAI1, RAMP2, RANGRF, RAP1GAP2, RAPGEFL1, RARA, RASD1, RASL10B, RBFOX3, RCVRN, RDM1, RECQL5, RETREG3, RFFL, RFLNB, RFNG, RGS9, RHBDF2, RHBDL3, RHOT1, RILP, RNASEK, RND2, RNF112, RNF135, RNF157, RNF167, RNF213, RNF222, RNF43, RNFT1, RPA1, RPAIN, RPH3AL, RPL19, RPL23, RPL23A, RPL26, RPL27, RPL38, RPRML, RPS6KB1, RPTOR, RSAD1, RSKR, RTN4RL1, RUNDC1, RUNDC3A, SACK1G, SAMD14, SAP30BP, SARM1, SAT2, SCARF1, SCIMP, SCN4A, SCO1, SCPEP1, SCRN2, SDF2, SDK2, SEBOX, SEC14L1, SECTM1, SENP3, SEPTIN4, SERPINF1, SERPINF2, SEZ6, SGCA, SGSH, SGSM2, SHBG, SHISA6, SHMT1, SHPK, SIRT7, SKA2, SKAP1, SLC13A2, SLC13A5, SLC16A11, SLC16A13, SLC16A3, SLC16A5, SLC16A6, SLC25A10, SLC25A11, SLC25A19, SLC25A35, SLC25A39, SLC26A11, SLC2A4, SLC35B1, SLC35G3, SLC35G6, SLC38A10, SLC38A12, SLC39A11, SLC43A2, SLC46A1, SLC47A1, SLC47A2, SLC4A1, SLC52A1, SLC5A10, SLC6A4, SLFN11, SLFN12, SLFN12L, SLFN13, SLFN14, SLFN5, SMARCD2, SMARCE1, SMCR8, SMG6, SMG8, SMIM5, SMTNL2, SMURF2, SMYD4, SNF8, SNX11, SOCS3, SOCS7, SOST, SOX15, SOX9, SP2, SP6, SPACA3, SPAG5, SPAG7, SPAG9, SPATA20, SPATA22, SPATA32, SPDYE4, SPECC1, SPEM1, SPEM2, SPHK1, SPMAP1, SPNS2, SPNS3, SPOP, SPPL2C, SRCIN1, SREBF1, SRP68, SRR, SRSF1, SRSF2, SSH2, SSTR2, ST6GALNAC1, ST6GALNAC2, STAC2, STARD3, STAT3, STAT5A, STAT5B, STH, STRADA, STX8, STXBP4, SUMO2, SUPT4H1, SUPT6H, SUZ12, SYNGR2, SYNRG, TAC4, TACO1, TADA2A, TAF15, TANC2, TAOK1, TAX1BP3, TBC1D16, TBC1D26, TBC1D28, TBC1D3, TBC1D3B, TBC1D3C, TBC1D3F, TBC1D3G, TBC1D3H, TBCD, TBKBP1, TBX2, TBX21, TBX4, TCAP, TEFM, TEKT1, TEKT3, TEN1, TEPSIN, TEX14, TEX19, TEX2, THRA, TIMM22, TIMP2, TK1, TLCD1, TLCD2, TLCD3A, TLK2, TM4SF5, TMC6, TMC8, TMEM100, TMEM101, TMEM102, TMEM106A, TMEM107, TMEM11, TMEM132E, TMEM220, TMEM235, TMEM238L, TMEM256, TMEM88, TMEM92, TMEM94, TMEM95, TMEM97, TMEM98, TMIGD1, TMUB2, TNFAIP1, TNFRSF13B, TNFSF12, TNFSF12-TNFSF13, TNFSF13, TNK1, TNRC6C, TNS4, TOB1, TOM1L1, TOM1L2, TOP2A, TOP3A, TP53, TP53I13, TRAF4, TRAPPC1, TRARG1, TRIM16, TRIM25, TRIM37, TRIM47, TRIM65, TRPV1, TRPV2, TRPV3, TSEN54, TSPAN10, TSPOAP1, TSR1, TTC19, TTLL6, TTYH2, TUBD1, TUBG1, TUBG2, TVP23B, TVP23C, TVP23C-CDRT4, TXNDC17, UBALD2, UBB, UBE2G1, UBE2O, UBE2Z, UBTF, ULK2, UNC119, UNC13D, UNC45B, UNK, USH1G, USP22, USP32, USP36, USP43, USP6, UTP18, UTP6, UTS2R, VAMP2, VAT1, VCF1, VEZF1, VMA12, VMO1, VMP1, VPS25, VPS53, VTN, WBP2, WDR45B, WDR81, WFIKKN2, WIPF2, WIPI1, WNK4, WNT3, WNT9B, WRAP53, WSB1, WSCD1, XAF1, XYLT2, YBX2, YPEL2, YWHAE, ZACN, ZBTB4, ZFP3, ZMYND15, ZNF18, ZNF207, ZNF232, ZNF286A, ZNF287, ZNF385C, ZNF594, ZNF624, ZNF652, ZNF750, ZNF830, ZNHIT3, ZPBP2, ZSWIM7, ZZEF1

Column: 41586_2017_BFnature22973_MOESM2_ESM.xlsx-WNT_GISTIC_DEL-19q13_42
Caption: Supplementary TablesThis file contains a detailed summary of germline and somatic genomic alterations detected in the MB series. (XLSX 749 kb)
Genes (1361): A1BG, ABCA7, ABHD17A, ABHD8, ACER1, ACP4, ACP5, ACP7, ACSBG2, ACTL9, ACTMAP, ACTN4, ADAMTS10, ADAMTSL5, ADAT3, ADGRE1, ADGRE2, ADGRE3, ADGRL1, ADM5, AKAP8, AKAP8L, AKT1S1, AKT2, ALDH16A1, ALKBH6, ALKBH7, AMH, ANGPTL4, ANGPTL6, ANGPTL8, ANKLE1, ANKRD24, ANKRD27, ANO8, AP1M1, AP1M2, AP2A1, AP2S1, AP3D1, APBA3, APC2, APLP1, APOC1, APOC2, APOC4, APOE, ARHGAP33, ARHGAP35, ARHGAP45, ARHGEF1, ARHGEF18, ARID3A, ARMC6, ARRDC2, ARRDC5, ASF1B, ASPDH, ATCAY, ATF5, ATG4D, ATP13A1, ATP1A3, ATP4A, ATP5F1D, ATP8B3, AURKC, AXL, AZU1, B3GNT3, B3GNT8, B9D2, BABAM1, BAX, BBC3, BCAM, BCAT2, BCKDHA, BCL2L12, BCL3, BEST2, BICRA, BLOC1S3, BLVRB, BORCS8, BORCS8-MEF2B, BRD4, BRME1, BRSK1, BSG, BSPH1, BST2, BTBD2, C19orf12, C19orf18, C19orf25, C19orf33, C19orf38, C19orf44, C19orf47, C19orf53, C19orf67, C19orf73, C19orf81, C19orf84, C2CD4C, C3, C5AR1, C5AR2, CA11, CABP5, CACNA1A, CACNG6, CACNG7, CACNG8, CACTIN, CADM4, CALM3, CALR, CALR3, CAMSAP3, CAPN12, CAPNS1, CAPS, CARD8, CARM1, CASP14, CATSPERD, CATSPERG, CBARP, CBLC, CC2D1A, CCDC106, CCDC124, CCDC159, CCDC61, CCDC8, CCDC9, CCDC97, CCER2, CCL25, CCNE1, CCNP, CD177, CD209, CD22, CD320, CD33, CD37, CD70, CD79A, CDC34, CDC37, CDC42EP5, CDKN2D, CEACAM1, CEACAM16, CEACAM18, CEACAM19, CEACAM20, CEACAM21, CEACAM3, CEACAM4, CEACAM5, CEACAM6, CEACAM7, CEACAM8, CEBPA, CEBPG, CELF5, CEP89, CERS1, CERS4, CFD, CGB1, CGB2, CGB5, CGB7, CGB8, CHAF1A, CHERP, CHMP2A, CHST8, CIB3, CIC, CILP2, CIMAP1D, CIRBP, CKM, CLASRP, CLC, CLDND2, CLEC11A, CLEC17A, CLEC4G, CLEC4M, CLIP3, CLPP, CLPTM1, CNFN, CNN1, CNN2, CNOT3, COL5A3, COLGALT1, COMP, COPE, COQ8B, COX6B1, COX6B2, COX7A1, CPAMD8, CPT1C, CRB3, CREB3L3, CRLF1, CRTC1, CRX, CSNK1G2, CTU1, CTXN1, CXCL17, CYP2A13, CYP2A6, CYP2A7, CYP2B6, CYP2F1, CYP2S1, CYP4F11, CYP4F12, CYP4F2, CYP4F22, CYP4F3, CYP4F8, CYTH2, DACT3, DAND5, DAPK3, DAZAP1, DBP, DCAF15, DDA1, DDX39A, DDX49, DEDD2, DENND1C, DHDH, DHPS, DHX34, DIRAS1, DKKL1, DLL3, DMAC2, DMKN, DMPK, DMRTC2, DMWD, DNAAF3, DNAJB1, DNASE2, DNM2, DNMT1, DOCK6, DOHH, DOT1L, DPF1, DPP9, DPRX, DPY19L3, DUS3L, DUXA, DYRK1B, EBI3, ECH1, ECSIT, EEF2, EFNA2, EGLN2, EHD2, EID2, EID2B, EIF3G, EIF3K, ELANE, ELAVL1, ELAVL3, ELL, ELOF1, ELSPBP1, EMC10, EML2, EMP3, EPHX3, EPN1, EPOR, EPS15L1, EPS8L1, ERCC1, ERCC2, ERF, ERICH4, ERVV-1, ERVV-2, ETFB, ETHE1, ETV2, EVI5L, EXOC3L2, EXOSC5, F2RL3, FAAP24, FAM174C, FAM187B, FAM32A, FARSA, FBL, FBN3, FBXL12, FBXO17, FBXO27, FBXO46, FBXW9, FCAR, FCER2, FCGBP, FCGRT, FCHO1, FDX2, FEM1A, FFAR1, FFAR2, FFAR3, FGF21, FGF22, FIZ1, FKBP8, FKRP, FLT3LG, FOSB, FOXA3, FPR1, FPR2, FPR3, FSD1, FSTL3, FTL, FUT1, FUT2, FUT3, FUT5, FUT6, FUZ, FXYD1, FXYD3, FXYD5, FXYD7, FZR1, GADD45B, GADD45GIP1, GALP, GAMT, GAPDHS, GARIN5A, GARIN5B, GARRE1, GATAD2A, GCDH, GDF15, GEMIN7, GET3, GFY, GGN, GIPC1, GIPC3, GIPR, GMFG, GMIP, GNA11, GNA15, GNG7, GNG8, GP6, GPATCH1, GPI, GPR108, GPR32, GPR4, GPX4, GRAMD1A, GRIK5, GRIN2D, GRIN3B, GRWD1, GSK3A, GTF2F1, GTPBP3, GYS1, GZMM, HACL2, HAMP, HAPLN4, HAS1, HAUS5, HAUS8, HCN2, HCST, HDGFL2, HIF3A, HIPK4, HMG20B, HNRNPL, HNRNPM, HNRNPUL1, HOMER3, HOOK2, HPN, HRC, HSD11B1L, HSD17B14, HSH2D, HSPB6, HSPBP1, ICAM1, ICAM3, ICAM4, ICAM5, IER2, IFI30, IFNL1, IFNL2, IFNL3, IFNL4, IGFL1, IGFL2, IGFL3, IGFL4, IGFLR1, IGLON5, IGSF23, IL11, IL12RB1, IL27RA, IL4I1, ILF3, INAFM1, INSL3, INSR, IQCN, IRF2BP1, IRF3, IRGC, IRGQ, ISOC2, ISYNA1, ITPKC, IZUMO1, IZUMO2, IZUMO4, JAK3, JOSD2, JSRP1, JUNB, JUND, KANK2, KANK3, KASH5, KCNA7, KCNC3, KCNJ14, KCNK6, KCNN1, KCNN4, KCTD15, KDELR1, KDM4B, KEAP1, KHSRP, KIR2DL1, KIR2DL3, KIR2DL4, KIR2DS4, KIR3DL1, KIR3DL2, KIR3DL3, KIRREL2, KISS1R, KLC3, KLF1, KLF16, KLF2, KLHL26, KLK1, KLK10, KLK11, KLK12, KLK13, KLK14, KLK15, KLK2, KLK3, KLK4, KLK5, KLK6, KLK7, KLK8, KLK9, KMT2B, KMT5C, KPTN, KRI1, KRTDAP, KXD1, LAIR1, LAIR2, LDLR, LENG1, LENG8, LENG9, LEUTX, LGALS13, LGALS14, LGALS16, LGALS4, LGALS7, LGALS7B, LGI4, LHB, LIG1, LILRA1, LILRA2, LILRA3, LILRA4, LILRA5, LILRA6, LILRB1, LILRB2, LILRB3, LILRB4, LILRB5, LIM2, LIN37, LIN7B, LINGO3, LIPE, LMNB2, LMTK3, LONP1, LPAR2, LRFN1, LRFN3, LRG1, LRP3, LRRC25, LRRC4B, LRRC8E, LSM14A, LSM4, LSM7, LSR, LTBP4, LYL1, LYPD3, LYPD4, LYPD5, MADCAM1, MAG, MAMSTR, MAN2B1, MAP1S, MAP2K2, MAP2K7, MAP3K10, MAP4K1, MARK4, MAST1, MAST3, MATK, MAU2, MBD3, MBD3L1, MBD3L2, MBD3L3, MBD3L4, MBD3L5, MBOAT7, MCEMP1, MCOLN1, MED16, MED25, MED26, MED29, MEF2B, MEGF8, MEIS3, MEX3D, MFSD12, MIA, MICOS13, MIDN, MIER2, MISP, MKNK2, MLLT1, MOB3A, MPND, MPV17L2, MRI1, MRPL34, MRPL4, MRPL54, MRPS12, MUC16, MVB12A, MYADM, MYBPC2, MYDGF, MYH14, MYO1F, MYO9B, MYPOP, MZF1, NACC1, NANOS2, NANOS3, NAPA, NAPSA, NAT14, NCAN, NCCRP1, NCLN, NCR1, NDUFA11, NDUFA13, NDUFA3, NDUFA7, NDUFB7, NDUFS7, NECTIN2, NFIC, NFIX, NFKBIB, NFKBID, NIBAN3, NKG7, NKPD1, NLRP11, NLRP12, NLRP13, NLRP2, NLRP4, NLRP5, NLRP7, NLRP8, NLRP9, NMRK2, NOP53, NOSIP, NOTCH3, NOVA2, NPAS1, NPHS1, NR1H2, NR2C2AP, NR2F6, NRTN, NTF4, NTN5, NUCB1, NUDT19, NUMBL, NUP62, NWD1, NXNL1, OAZ1, OCEL1, ODAD1, ODAD3, OLFM2, ONECUT3, OPA3, OR10H1, OR10H2, OR10H3, OR10H4, OR10H5, OR1I1, OR1M1, OR2Z1, OR4F17, OR7A10, OR7A17, OR7A5, OR7C1, OR7C2, OR7D2, OR7D4, OR7E24, OR7G1, OR7G2, OR7G3, OSCAR, OVOL3, P2RY11, PAF1, PAFAH1B3, PAK4, PALM, PALM3, PBX4, PCP2, PCSK4, PDCD2L, PDCD5, PDE4A, PDE4C, PEAK3, PEG3, PEPD, PET100, PEX11G, PGLS, PGLYRP1, PGLYRP2, PGPEP1, PHLDB3, PIAS4, PIH1D1, PIK3R2, PIN1, PINLYP, PIP5K1C, PKN1, PLA2G4C, PLAUR, PLD3, PLEKHA4, PLEKHF1, PLEKHG2, PLEKHJ1, PLIN3, PLIN4, PLIN5, PLK5, PLPP2, PLPPR2, PLPPR3, PLVAP, PNKP, PNMA8A, PNMA8B, PNPLA6, PODNL1, POLD1, POLR1G, POLR2E, POLR2I, POLRMT, POP4, POU2F2, PPAN, PPAN-P2RY11, PPFIA3, PPM1N, PPP1R12C, PPP1R13L, PPP1R14A, PPP1R15A, PPP1R37, PPP2R1A, PPP5C, PPP6R1, PRAM1, PRDX2, PRKACA, PRKCG, PRKCSH, PRKD2, PRMT1, PRODH2, PROSER3, PRPF31, PRR12, PRR19, PRR22, PRRG2, PRSS57, PRTN3, PRX, PSENEN, PSG1, PSG11, PSG2, PSG3, PSG4, PSG5, PSG6, PSG7, PSG8, PSG9, PSMC4, PSMD8, PSPN, PTBP1, PTGER1, PTGIR, PTH2, PTOV1, PTPRH, PTPRS, PVR, QPCTL, QTRT1, R3HDM4, RAB11B, RAB3A, RAB3D, RAB4B, RAB8A, RABAC1, RAD23A, RANBP3, RASAL3, RASGRP4, RASIP1, RAVER1, RAX2, RBM42, RCN3, RDH13, RDH8, REEP6, RELB, RETN, REX1BD, REXO1, RFPL4A, RFPL4AL1, RFX1, RFX2, RFXANK, RGL3, RGS9BP, RHPN2, RINL, RLN3, RNASEH2A, RNF126, RPL13A, RPL18, RPL18A, RPL28, RPL36, RPS11, RPS15, RPS16, RPS19, RPS28, RPS5, RPS9, RPSA2, RRAS, RSPH6A, RTBDN, RTN2, RUVBL2, RYR1, S1PR2, S1PR4, S1PR5, SACK1E, SAE1, SAFB, SAFB2, SAMD1, SAMD4B, SARS2, SAXO5, SBK2, SBK3, SBNO2, SBSN, SCAF1, SCAMP4, SCGB2B2, SCN1B, SDHAF1, SELENOV, SELENOW, SEMA6B, SERTAD1, SERTAD3, SF3A2, SGTA, SH2D3A, SH3GL1, SHANK1, SHC2, SHD, SHFL, SHISA7, SHKBP1, SIGLEC10, SIGLEC11, SIGLEC12, SIGLEC14, SIGLEC16, SIGLEC5, SIGLEC6, SIGLEC7, SIGLEC8, SIGLEC9, SIGLECL1, SIN3B, SIPA1L3, SIRT2, SIRT6, SIX5, SLC17A7, SLC1A5, SLC1A6, SLC25A23, SLC25A41, SLC25A42, SLC27A1, SLC27A5, SLC35E1, SLC39A3, SLC44A2, SLC5A5, SLC6A16, SLC7A10, SLC7A9, SLC8A2, SMARCA4, SMG9, SMIM17, SMIM24, SMIM7, SNAPC2, SNRNP70, SNRPA, SNRPD2, SPACA4, SPACA6, SPC24, SPHK2, SPIB, SPINT2, SPMAP2, SPPL2B, SPRED3, SPTBN4, SRRM5, SSBP4, SSC5D, STAP2, STK11, STRN4, STX10, STXBP2, SUGP1, SUGP2, SULT2A1, SULT2B1, SUPT5H, SWSAP1, SYCE2, SYCN, SYDE1, SYMPK, SYNE4, SYNGR4, SYT3, SYT5, TARM1, TBC1D17, TBCB, TBXA2R, TCF3, TDRD12, TEAD2, TECR, TEKTIP1, TEKTL1, TEX101, TFPT, TGFB1, TGFBR3L, THAP8, THOP1, TICAM1, TIMM13, TIMM29, TIMM44, TIMM50, TINCR, TIPE1, TJP3, TLE2, TLE5, TLE6, TM6SF2, TMC4, TMED1, TMEM143, TMEM145, TMEM147, TMEM150B, TMEM160, TMEM161A, TMEM190, TMEM205, TMEM221, TMEM238, TMEM259, TMEM38A, TMEM59L, TMEM86B, TMEM91, TMIGD2, TMPRSS9, TNFSF14, TNFSF9, TNNI3, TNNT1, TNPO2, TOMM40, TPGS1, TPM4, TPRX1, TRAPPC5, TRAPPC6A, TRIM28, TRIP10, TRIR, TRMT1, TRPM4, TSEN34, TSHZ3, TSKS, TSLIG3C, TSPAN16, TSSK6, TTC9B, TTYH1, TUBB4A, TULP2, TYK2, TYROBP, U2AF1L4, U2AF2, UBA2, UBA52, UBE2M, UBE2S, UBL5, UBXN6, UHRF1, UNC13A, UPF1, UPK1A, UQCR11, UQCRFS1, URI1, USE1, USF2, USHBP1, USP29, VASP, VAV1, VMAC, VN1R1, VN1R2, VN1R4, VRK3, VSIG10L, VSTM1, VSTM2B, WDR18, WDR62, WDR83, WDR83OS, WDR87, WDR88, WIZ, WTIP, XAB2, XRCC1, YIF1B, YIPF2, YJEFN3, YJU2, YJU2B, ZBTB32, ZBTB45, ZBTB7A, ZC3H4, ZFP14, ZFP28, ZFP30, ZFP36, ZFP82, ZFR2, ZGLP1, ZIK1, ZIM2, ZIM3, ZNF100, ZNF101, ZNF112, ZNF114, ZNF121, ZNF132, ZNF134, ZNF135, ZNF136, ZNF14, ZNF146, ZNF154, ZNF155, ZNF160, ZNF17, ZNF175, ZNF177, ZNF180, ZNF181, ZNF20, ZNF208, ZNF211, ZNF221, ZNF222, ZNF223, ZNF224, ZNF225, ZNF226, ZNF227, ZNF229, ZNF230, ZNF233, ZNF234, ZNF235, ZNF253, ZNF254, ZNF256, ZNF257, ZNF260, ZNF264, ZNF266, ZNF274, ZNF28, ZNF283, ZNF284, ZNF285, ZNF296, ZNF30, ZNF302, ZNF304, ZNF317, ZNF320, ZNF324, ZNF324B, ZNF329, ZNF331, ZNF333, ZNF345, ZNF347, ZNF350, ZNF358, ZNF382, ZNF383, ZNF404, ZNF414, ZNF415, ZNF416, ZNF417, ZNF418, ZNF419, ZNF420, ZNF426, ZNF428, ZNF429, ZNF43, ZNF430, ZNF431, ZNF432, ZNF433, ZNF439, ZNF44, ZNF440, ZNF441, ZNF442, ZNF443, ZNF444, ZNF446, ZNF45, ZNF460, ZNF461, ZNF468, ZNF470, ZNF471, ZNF473, ZNF480, ZNF486, ZNF490, ZNF491, ZNF492, ZNF493, ZNF497, ZNF506, ZNF507, ZNF524, ZNF525, ZNF526, ZNF527, ZNF528, ZNF529, ZNF530, ZNF534, ZNF536, ZNF540, ZNF541, ZNF543, ZNF544, ZNF546, ZNF547, ZNF548, ZNF549, ZNF550, ZNF551, ZNF552, ZNF554, ZNF555, ZNF556, ZNF557, ZNF558, ZNF559, ZNF559-ZNF177, ZNF560, ZNF561, ZNF562, ZNF563, ZNF564, ZNF565, ZNF566, ZNF567, ZNF568, ZNF569, ZNF57, ZNF570, ZNF571, ZNF573, ZNF574, ZNF575, ZNF576, ZNF577, ZNF578, ZNF579, ZNF580, ZNF581, ZNF582, ZNF583, ZNF584, ZNF585A, ZNF585B, ZNF586, ZNF587, ZNF587B, ZNF599, ZNF600, ZNF606, ZNF607, ZNF610, ZNF611, ZNF613, ZNF614, ZNF615, ZNF616, ZNF625, ZNF626, ZNF627, ZNF628, ZNF649, ZNF653, ZNF665, ZNF667, ZNF671, ZNF675, ZNF676, ZNF677, ZNF681, ZNF682, ZNF69, ZNF699, ZNF700, ZNF701, ZNF708, ZNF709, ZNF71, ZNF714, ZNF724, ZNF726, ZNF728, ZNF729, ZNF730, ZNF737, ZNF738, ZNF749, ZNF761, ZNF763, ZNF765, ZNF766, ZNF77, ZNF772, ZNF773, ZNF776, ZNF780A, ZNF780B, ZNF784, ZNF787, ZNF790, ZNF791, ZNF792, ZNF793, ZNF799, ZNF8, ZNF805, ZNF808, ZNF813, ZNF814, ZNF816, ZNF816-ZNF321P, ZNF823, ZNF829, ZNF83, ZNF835, ZNF836, ZNF837, ZNF841, ZNF844, ZNF845, ZNF846, ZNF85, ZNF850, ZNF865, ZNF875, ZNF878, ZNF880, ZNF90, ZNF91, ZNF93, ZNF98, ZNF99, ZNRF4, ZSCAN1, ZSCAN18, ZSCAN22, ZSCAN4, ZSCAN5A, ZSCAN5B, ZSWIM4, ZSWIM9

Column: 41586_2017_BFnature22973_MOESM2_ESM.xlsx-SHH_GISTIC_AMP-17p11_2
Caption: Supplementary TablesThis file contains a detailed summary of germline and somatic genomic alterations detected in the MB series. (XLSX 749 kb)
Genes (24): ALKBH5, ATPAF2, DRC3, DRG2, EVPLL, FBXW10, FLII, FOXO3B, GID4, LGALS9C, LLGL1, MED9, MIEF2, MYO15A, PEMT, RAI1, RASD1, SHMT1, SMCR8, SREBF1, TBC1D28, TOM1L2, TOP3A, TVP23B

Column: 41586_2017_BFnature22973_MOESM2_ESM.xlsx-SHH_GISTIC_AMP-17q23_1
Caption: Supplementary TablesThis file contains a detailed summary of germline and somatic genomic alterations detected in the MB series. (XLSX 749 kb)
Genes (20): APPBP2, CA4, CHCT1, CLTC, DHX40, GDPD1, HEATR6, PPM1D, PPM1E, PRR11, PTRH2, RNFT1, RPS6KB1, SKA2, SMG8, TRIM37, TUBD1, USP32, VMP1, YPEL2

Column: 41586_2017_BFnature22973_MOESM2_ESM.xlsx-SHH_GISTIC_AMP-12p13_32
Caption: Supplementary TablesThis file contains a detailed summary of germline and somatic genomic alterations detected in the MB series. (XLSX 749 kb)
Genes (5): CCND2, FERRY3, FGF23, FGF6, TIGAR

Column: 41586_2017_BFnature22973_MOESM2_ESM.xlsx-SHH_GISTIC_AMP-1p34_3
Caption: Supplementary TablesThis file contains a detailed summary of germline and somatic genomic alterations detected in the MB series. (XLSX 749 kb)
Genes (21): AKIRIN1, BMP8A, BMP8B, CAP1, GJA9, HEYL, HPCAL4, MACF1, MFSD2A, MYCBP, MYCL, NDUFS5, NT5C1A, OXCT2, PABPC4, PPIE, PPT1, RHBDL2, RLF, RRAGC, TRIT1

Column: 41586_2017_BFnature22973_MOESM2_ESM.xlsx-SHH_GISTIC_DEL-18q22_3
Caption: Supplementary TablesThis file contains a detailed summary of germline and somatic genomic alterations detected in the MB series. (XLSX 749 kb)
Genes (79): ADNP2, ALPK2, ATP8B1, ATP9B, BCL2, BOD1L2, C18orf63, CBLN2, CCBE1, CCDC102B, CD226, CDH19, CDH20, CDH7, CNDP1, CNDP2, CPLX4, CTDP1, CYB5A, DIPK1C, DOK6, DSEL, FBXO15, FECH, GALR1, GRP, HMSD, HSBP1L1, KCNG2, KDSR, LMAN1, MALT1, MBP, MC4R, NARS1, NEDD4L, NETO1, NFATC1, ONECUT2, PARD6G, PHLPP1, PIGN, PMAIP1, PTGR3, RAX, RBFA, RELCH, RNF152, RTTN, SALL3, SEC11C, SERPINB10, SERPINB11, SERPINB12, SERPINB13, SERPINB2, SERPINB3, SERPINB4, SERPINB5, SERPINB7, SERPINB8, SLC66A2, SMIM21, SOCS6, ST8SIA3, TCF4, TIMM21, TMX3, TNFRSF11A, TSHZ1, TXNL1, TXNL4A, VPS4B, WDR7, ZCCHC2, ZNF236, ZNF407, ZNF516, ZNF532

Column: 41586_2017_BFnature22973_MOESM2_ESM.xlsx-SHH_GISTIC_DEL-10q24_32
Caption: Supplementary TablesThis file contains a detailed summary of germline and somatic genomic alterations detected in the MB series. (XLSX 749 kb)
Genes (343): ABCC2, ABLIM1, ABRAXAS2, ACADSB, ACSL5, ACSM6, ACTA2, ACTR1A, ADAM12, ADAM8, ADD3, ADGRA1, ADIRF, ADRA2A, ADRB1, AFAP1L2, ALDH18A1, ANKRD1, ANKRD2, ANKRD22, ARHGAP19, ARL3, ARMH3, ARMS2, AS3MT, ATAD1, ATE1, ATP5MK, ATRNL1, AVPI1, BAG3, BBIP1, BCCIP, BLNK, BLOC1S2, BMPR1A, BNIP3, BORCS7, BTAF1, BTBD16, BTRC, BUB3, C10orf120, C10orf143, C10orf62, C10orf88, C10orf90, C10orf95, CACUL1, CALHM1, CALHM2, CALHM3, CALY, CASP7, CC2D2B, CCDC172, CCDC186, CCNJ, CEP55, CFAP43, CFAP46, CFAP58, CH25H, CHST15, CHUK, CLRN3, CNNM1, CNNM2, COL17A1, COX15, CPEB3, CPN1, CPXM2, CRTAC1, CTBP2, CUEDC2, CUTC, CUZD1, CWF19L1, CYP17A1, CYP26A1, CYP26C1, CYP2C18, CYP2C19, CYP2C8, CYP2C9, CYP2E1, DCLRE1A, DENND10, DHX32, DMBT1, DNMBP, DNTT, DOCK1, DPCD, DPYSL4, DUSP5, DUX4, EBF3, ECHS1, EDRF1, EEF1AKMT2, EIF3A, ELOVL3, EMX2, ENO4, ENTPD1, ENTPD7, ERLIN1, EXOC6, EXOSC1, FAM204A, FAM24A, FAM24B, FAM25A, FAM53B, FANK1, FAS, FBXL15, FBXW4, FFAR4, FGF8, FGFBP3, FGFR2, FHIP2A, FOXI2, FRA10AC1, FRAT1, FRAT2, FRG2B, FUOM, GBF1, GFRA1, GLRX3, GLUD1, GOLGA7B, GOT1, GPAM, GPR26, GRID1, GRK5, GSTO1, GSTO2, HABP2, HECTD2, HELLS, HHEX, HIF1AN, HMX2, HMX3, HOGA1, HPS1, HPS6, HPSE2, HSPA12A, HTR7, HTRA1, IDE, IFIT1, IFIT1B, IFIT2, IFIT3, IFIT5, IKZF5, INA, INPP5A, INPP5F, INSYN2A, ITPRIP, JAKMIP3, KAZALD1, KCNIP2, KCNK18, KIF11, KIF20B, KLLN, KNDC1, LBX1, LCOR, LDB1, LDB3, LGI1, LHPP, LIPA, LIPF, LIPJ, LIPK, LIPM, LIPN, LOXL4, LRRC27, LZTS2, MARVELD1, MCMBP, MGMT, MINPP1, MKI67, MMP21, MMRN2, MMS19, MORN4, MRPL43, MTG1, MXI1, MYOF, NANOS1, NDUFB8, NEURL1, NFKB2, NHLRC2, NKX1-2, NKX2-3, NKX6-2, NOC3L, NOLC1, NPM3, NPS, NRAP, NSMCE4A, NT5C2, NUTM2A, NUTM2D, OAT, OGA, OPALIN, OPN4, PANK1, PAOX, PAPSS2, PAX2, PCGF5, PCGF6, PDCD11, PDCD4, PDE6C, PDLIM1, PDZD7, PDZD8, PGAM1, PI4K2A, PIK3AP1, PITX3, PKD2L1, PLCE1, PLEKHA1, PLEKHS1, PLPP4, PNLIP, PNLIPRP1, PNLIPRP2, PNLIPRP3, POLL, PPP1R3C, PPP2R2D, PPRC1, PRAP1, PRDX3, PRLHR, PSD, PSTK, PTEN, PTPRE, PWWP2B, PYROXD2, R3HCC1L, RAB11FIP2, RBM20, RBP4, RGS10, RNLS, RPEL1, RPP30, RRP12, SCART1, SCD, SEC23IP, SEC31B, SEMA4G, SFR1, SFRP5, SFXN2, SFXN3, SFXN4, SH3PXD2A, SHLD2, SHOC2, SHTN1, SLC16A12, SLC18A2, SLC25A28, SLC35G1, SLC68A1, SLF2, SLIT1, SLK, SMC3, SMNDC1, SNCG, SORBS1, SORCS1, SORCS3, SPMIP5, SPRN, STAMBPL1, STK32C, STN1, SUFU, SYCE1, TACC2, TAF5, TBC1D12, TCERG1L, TCF7L2, TCTN3, TDRD1, TECTB, TEX36, TIAL1, TLL2, TLX1, TM9SF3, TNKS2, TRIM8, TRUB1, TUBGCP2, UBTD1, UROS, UTF1, VAX1, VENTX, VTI1A, VWA2, WAPL, WBP1L, WDR11, WNT8B, XPNPEP1, ZDHHC16, ZDHHC6, ZFYVE27, ZNF511, ZNF518A, ZRANB1

Column: 41586_2017_BFnature22973_MOESM2_ESM.xlsx-SHH_GISTIC_DEL-17q12
Caption: Supplementary TablesThis file contains a detailed summary of germline and somatic genomic alterations detected in the MB series. (XLSX 749 kb)
Genes (353): AARSD1, AATF, ABHD15, ACACA, ACBD4, ACLY, ADAM11, ADAP2, ANKRD13B, AOC2, AOC3, AP2B1, ARHGAP23, ARHGAP27, ARL17A, ARL17B, ARL4D, ARL5C, ASB16, ASIC2, ATAD5, ATP6V0A1, ATXN7L3, BECN1, BLMH, BRCA1, C17orf75, C17orf78, C1QL1, CACNB1, CASC3, CAVIN1, CCDC200, CCDC43, CCL1, CCL11, CCL13, CCL14, CCL15, CCL16, CCL18, CCL2, CCL23, CCL3, CCL3L1, CCL3L3, CCL4, CCL4L1, CCL5, CCL7, CCL8, CCR10, CCR7, CCT6B, CD300LG, CDC6, CDK12, CDK5R1, CFAP97D1, CISD3, CNP, CNTD1, CNTNAP1, COA3, COASY, COPRS, CORO6, CPD, CRHR1, CRLF3, CRYBA1, CSF3, CWC25, DBF4B, DCAKD, DDX52, DHRS11, DHRS13, DHX58, DHX8, DNAAF19, DNAJC7, DUSP14, DUSP3, EFCAB5, EFTUD2, EIF1, EPOP, ERAL1, ERBB2, ETV4, EVI2A, EVI2B, EZH1, FAM171A2, FAM222B, FBXL20, FBXO47, FKBP10, FLOT2, FMNL1, FNDC8, FZD2, G6PC1, G6PC3, GAS2L2, GAST, GFAP, GGNBP2, GHDC, GIT1, GJC1, GJD3, GOSR1, GPATCH8, GPR179, GRB7, GRN, GSDMA, GSDMB, HAP1, HCRT, HDAC5, HEATR9, HEXIM1, HEXIM2, HIGD1B, HNF1B, HROB, HSD17B1, HSPB9, IFI35, IGFBP4, IKZF3, ITGA2B, JUP, KANSL1, KAT2A, KCNH4, KIF18B, KLHL10, KLHL11, KRT10, KRT12, KRT13, KRT14, KRT15, KRT16, KRT17, KRT19, KRT20, KRT222, KRT23, KRT24, KRT25, KRT26, KRT27, KRT28, KRT31, KRT32, KRT33A, KRT33B, KRT34, KRT35, KRT36, KRT37, KRT38, KRT39, KRT40, KRT9, KRTAP1-1, KRTAP1-3, KRTAP1-4, KRTAP1-5, KRTAP16-1, KRTAP17-1, KRTAP2-1, KRTAP2-2, KRTAP2-3, KRTAP2-4, KRTAP29-1, KRTAP3-1, KRTAP3-2, KRTAP3-3, KRTAP4-1, KRTAP4-11, KRTAP4-12, KRTAP4-2, KRTAP4-3, KRTAP4-4, KRTAP4-5, KRTAP4-6, KRTAP4-7, KRTAP4-8, KRTAP4-9, KRTAP9-1, KRTAP9-2, KRTAP9-3, KRTAP9-4, KRTAP9-6, KRTAP9-7, KRTAP9-8, KRTAP9-9, LASP1, LASP1NB, LHX1, LIG3, LRRC37A, LRRC37A2, LRRC37B, LRRC3C, LSM12, LYZL6, MAP3K14, MAPT, MED1, MED24, MEIOC, MEOX1, MIEN1, MLLT6, MLX, MMP28, MPP2, MPP3, MRM1, MRPL45, MSL1, MYO18A, MYO19, MYO1D, NAGLU, NAGS, NBR1, NEUROD2, NF1, NKIRAS2, NLE1, NMT1, NR1D1, NSF, NSRP1, NT5C3B, NUFIP2, ODAD4, OMG, ORMDL3, P3H4, PCGF2, PEX12, PGAP3, PGBDF, PHF12, PIGW, PIP4K2B, PIPOX, PLCD3, PLEKHH3, PLEKHM1, PLXDC1, PNMT, PPP1R1B, PPY, PSMB3, PSMC3IP, PSMD11, PSMD3, PSME3, PTGES3L, PTGES3L-AARSD1, PYY, RAB11FIP4, RAB5C, RAD51D, RAMP2, RAPGEFL1, RARA, RASL10B, RDM1, RETREG3, RFFL, RHBDL3, RHOT1, RND2, RNF135, RPL19, RPL23, RPL27, RUNDC1, RUNDC3A, SEZ6, SLC25A39, SLC35G3, SLC4A1, SLC6A4, SLFN11, SLFN12, SLFN12L, SLFN13, SLFN14, SLFN5, SMARCE1, SOCS7, SOST, SPACA3, SPATA32, SPMAP1, SPPL2C, SRCIN1, SSH2, STAC2, STARD3, STAT3, STAT5A, STAT5B, STH, SUZ12, SYNRG, TADA2A, TAF15, TAOK1, TBC1D3, TBC1D3B, TBC1D3C, TBC1D3F, TBC1D3G, TBC1D3H, TCAP, TEFM, THRA, TMEM101, TMEM106A, TMEM132E, TMEM98, TMIGD1, TMUB2, TNS4, TOP2A, TP53I13, TUBG1, TUBG2, UBTF, UNC45B, UTP6, VAT1, VPS25, WIPF2, WNK4, ZNF207, ZNF385C, ZNF830, ZNHIT3, ZPBP2
